Paper: PMC13808562
Source: Rummagene, which extracts columns of genes from supplementary tables. Genes are given as human symbols even where the study used another organism, and not in the table's order.

Column: v1.xml-Table_4-Candidate_Gene_s
Genes (7): ABCC4, AGTR1, BNIP3, LATS1, PPP2R1A, RBFOX2, TANK
